Paper: PMC11187094 (part 3 of 8)
Gene lists read by software from the paper's tables and supplementary files (Rummagene). Names were converted to human gene symbols, whatever the organism studied; row order is not kept.

Column: Table_2.xlsx-BRCA-gene
Genes (2492): A2M, A4GALT, ABCA1, ABCD4, ABHD11, ABHD12, ABL2, ABLIM1, ABRACL, ACAP1, ACAP2, ACKR1, ACP1, ACP2, ACP5, ACSL1, ACTA2, ACTB, ACTG1, ACTN1, ACTN4, ACTR2, ACTR3, ACVRL1, ADA2, ADAM12, ADAM15, ADAM28, ADAM9, ADAMTS1, ADAMTS9, ADAP2, ADCY4, ADGRE2, ADGRE5, ADGRF5, ADGRG1, ADGRL4, ADH5, ADIPOR1, ADIRF, ADM5, AEBP1, AFDN, AGR2, AGR3, AHCY, AHNAK, AHSA1, AIF1, AK1, AK2, AKAP12, AKAP13, AKR1A1, AKR1B1, ALCAM, ALDH2, ALDOA, ALOX5, ALOX5AP, AMD1, ANAPC11, ANAPC16, ANGPT2, ANGPTL4, ANKRD10, ANKRD12, ANKRD29, ANKRD30A, ANKRD37, ANKRD44, ANP32A, ANP32B, ANTXR1, ANXA1, ANXA11, ANXA2, ANXA5, ANXA6, ANXA7, AOAH, AP1B1, AP1M2, AP1S1, AP1S2, AP2M1, AP2S1, AP3S1, APBB1IP, APEX1, APH1A, APLNR, APLP2, APOBEC3G, APOC1, APOD, APOE, APOLD1, APP, APRT, AQP1, AQP3, AR, AREG, ARF1, ARF4, ARF5, ARF6, ARFIP2, ARGLU1, ARHGAP1, ARHGAP15, ARHGAP18, ARHGAP24, ARHGAP29, ARHGAP31, ARHGAP9, ARHGDIA, ARHGDIB, ARHGEF1, ARHGEF12, ARHGEF15, ARID4B, ARID5A, ARID5B, ARL1, ARL2, ARL4A, ARL4C, ARL6IP1, ARL6IP5, ARLN, ARPC1A, ARPC1B, ARPC2, ARPC3, ARPC5, ARRB2, ARSA, ASAH1, ASAP1, ASPH, ASPN, ASS1, ATF3, ATF5, ATG3, ATG5, ATOX1, ATP13A3, ATP1A1, ATP1B1, ATP1B3, ATP2B1, ATP5F1B, ATP5F1C, ATP5F1E, ATP5MC1, ATP5MC2, ATP5MC3, ATP5MF, ATP5MG, ATP5MJ, ATP5MK, ATP5PB, ATP5PD, ATP5PF, ATP6AP1, ATP6AP2, ATP6V0B, ATP6V0C, ATP6V0D1, ATP6V0E1, ATP6V1B2, ATP6V1F, ATP6V1G1, ATRAID, ATRX, AURKAIP1, AXL, AZGP1, B2M, BACE2, BAG3, BAMBI, BANF1, BANK1, BASP1, BATF, BAX, BAZ1A, BAZ2B, BBLN, BBX, BCAM, BCAP29, BCAP31, BCAS2, BCAT1, BCL2A1, BCLAF1, BDH2, BEX3, BGN, BHLHE40, BICDL2, BID, BIRC3, BLNK, BLVRA, BLVRB, BMP2K, BMPR2, BNIP2, BNIP3, BNIP3L, BOLA3, BRD2, BRI3, BRK1, BSG, BST2, BTF3, BTF3L4, BTG1, BTG2, BUB3, BUD31, BZW1, BZW2, C11orf58, C11orf96, C12orf57, C19orf53, C1QA, C1QB, C1QBP, C1QC, C1QTNF1, C1R, C1S, C1orf162, C1orf21, C1orf54, C3AR1, C5AR1, C6orf62, C9orf78, CA12, CACYBP, CALCRL, CALD1, CALHM6, CALM1, CALM2, CALM3, CALML5, CALR, CALU, CAMLG, CAMTA1, CANX, CAP1, CAPG, CAPN2, CAPNS1, CAPZA1, CAPZA2, CAPZB, CARD16, CARHSP1, CASP1, CASP4, CAST, CAV1, CAV2, CAVIN1, CAVIN2, CAVIN3, CBLB, CBX3, CCDC107, CCDC50, CCDC80, CCDC85B, CCDC88A, CCL14, CCL2, CCL3, CCL3L3, CCL4, CCL4L2, CCL5, CCN1, CCN2, CCND1, CCND3, CCNH, CCNI, CCNL1, CCR1, CCR7, CCRL2, CCT2, CCT3, CCT4, CCT5, CCT6A, CCT7, CD14, CD151, CD163, CD164, CD19, CD2, CD200, CD24, CD247, CD248, CD27, CD300A, CD302, CD320, CD33, CD34, CD36, CD37, CD38, CD3D, CD3E, CD3G, CD4, CD40, CD44, CD46, CD47, CD48, CD52, CD53, CD55, CD59, CD63, CD68, CD69, CD7, CD74, CD79A, CD79B, CD81, CD82, CD83, CD84, CD86, CD8A, CD9, CD93, CD96, CD99, CDC37, CDC42, CDC42BPA, CDC42EP1, CDC42EP3, CDC42SE2, CDH1, CDH11, CDH5, CDKN1A, CDKN1B, CEBPB, CEBPD, CELF2, CEMIP2, CEP15, CEP170, CEP68, CERCAM, CERS4, CFAP20, CFD, CFH, CFI, CFL1, CFLAR, CHCHD1, CHCHD10, CHCHD2, CHD1, CHD2, CHMP1B, CHMP2A, CHMP4B, CHMP5, CHORDC1, CHPF, CHPT1, CIAO2A, CIAO2B, CIB1, CIRBP, CISD3, CITED2, CKB, CKLF, CKS1B, CKS2, CLDN15, CLDN3, CLDN4, CLDN5, CLDN7, CLEC10A, CLEC11A, CLEC14A, CLEC2B, CLEC2D, CLEC4A, CLEC7A, CLIC1, CLIC2, CLIC4, CLK1, CLNS1A, CLTA, CLTC, CLU, CMBL, CMIP, CMTM6, CNBP, CNIH1, CNIH4, CNKSR3, CNN2, CNN3, CNOT6L, CNPY3, CNRIP1, COA3, COL12A1, COL14A1, COL15A1, COL18A1, COL1A1, COL1A2, COL3A1, COL4A1, COL4A2, COL5A1, COL5A2, COL6A1, COL6A2, COL6A3, COLGALT1, COMMD6, COMMD7, COMT, COPS8, COPS9, CORO1A, CORO1B, COTL1, COX14, COX20, COX4I1, COX5A, COX5B, COX6A1, COX6B1, COX6C, COX7A1, COX7A2, COX7A2L, COX7B, COX7C, COX8A, COXFA4, COXFA4L2, COXFA4L3, CPE, CPM, CPNE5, CPNE8, CPQ, CPVL, CPXM2, CRABP2, CRACR2B, CRB3, CREB3L4, CREBL2, CREG1, CRELD2, CREM, CRIM1, CRIP1, CRIP2, CRISPLD2, CRK, CRTAP, CRYAB, CRYBG3, CSDE1, CSF1R, CSF2RA, CSF3R, CSK, CSNK1A1, CSRNP1, CSRP1, CSRP2, CST3, CST7, CSTA, CSTB, CTHRC1, CTNNA1, CTNNAL1, CTNNB1, CTNND1, CTSA, CTSB, CTSC, CTSD, CTSF, CTSH, CTSK, CTSL, CTSS, CTSW, CTSZ, CTTN, CTTNBP2NL, CUTA, CXCL10, CXCL12, CXCL14, CXCL16, CXCL2, CXCL3, CXCL8, CXCR4, CYB561, CYB561A3, CYB5A, CYB5R3, CYBA, CYBB, CYBRD1, CYC1, CYCS, CYFIP1, CYRIA, CYRIB, CYSTM1, CYTIP, CYYR1, DAAM1, DAB2, DAD1, DAPK1, DAZAP2, DBI, DCN, DCPH1, DCTPP1, DCXR, DDAH2, DDIT4, DDR1, DDR2, DDT, DDX17, DDX18, DDX21, DDX24, DDX3X, DDX5, DEGS2, DEK, DEPP1, DERL3, DGUOK, DHCR24, DHRS7, DIPK2B, DKK3, DLC1, DLL4, DMXL2, DNAJA1, DNAJB1, DNAJB6, DNAJC1, DNAJC19, DNAJC8, DNPH1, DOCK9, DOK2, DPT, DPY30, DPYSL2, DRAM1, DRAM2, DRAP1, DSC2, DSE, DSP, DST, DSTN, DTWD1, DUSP1, DUSP2, DUSP23, DUSP3, DUSP4, DUSP6, DUT, DYNC1LI2, DYNC2I2, DYNLL1, DYNLRB1, DYNLT1, EAF2, EBF1, EBNA1BP2, EBPL, ECE1, ECHS1, EDN1, EDNRA, EEF1A1, EEF1B2, EEF1D, EEF2, EFEMP1, EFEMP2, EFHD1, EFHD2, EFNA1, EFNB2, EGFL7, EGR1, EHD2, EHD4, EHF, EI24, EID1, EIF1, EIF1AX, EIF1B, EIF2S3, EIF3D, EIF3E, EIF3F, EIF3G, EIF3H, EIF3I, EIF3K, EIF3L, EIF3M, EIF4A1, EIF4A2, EIF4A3, EIF4B, EIF4EBP1, EIF4G2, EIF4H, EIF6, ELAPOR1, ELF1, ELF3, ELK3, ELN, ELOB, ELOC, ELOVL1, ELOVL5, EMB, EMCN, EMILIN1, EMILIN2, EML4, EMP1, EMP2, EMP3, ENAH, ENG, ENO1, ENPP2, ENSA, ENTPD1, ENY2, EPAS1, EPB41L3, EPC1, EPCAM, EPHB4, EPHX1, EPS8, EPSTI1, ERBB2, ERBB3, ERG, ERG28, ERGIC3, ERH, ERLEC1, ERP29, ERRFI1, ESAM, ESD, ESR1, ETS2, ETV5, EVA1C, EVL, EWSR1, EZR, F13A1, F2R, FABP4, FABP5, FAM107A, FAM107B, FAM114A1, FAM133B, FAM162A, FAM167B, FAM177A1, FAM241A, FAP, FASN, FAU, FBL, FBLIM1, FBLN1, FBLN2, FBLN5, FBN1, FBP1, FBXO32, FCER1G, FCGR1A, FCGR2A, FCGR2B, FCGR3A, FCGRT, FCMR, FCN1, FCRL5, FCRLA, FDFT1, FDPS, FERMT2, FERMT3, FEZ2, FGD2, FGD5, FGF7, FGFR1, FGFR1OP2, FGL2, FGR, FHL1, FHL2, FILIP1L, FIS1, FKBP10, FKBP11, FKBP1A, FKBP1C, FKBP2, FKBP4, FKBP9, FLNA, FLNB, FLOT1, FLT1, FLYWCH2, FMNL2, FN1, FNBP1, FNDC3B, FNIP2, FOLR2, FOS, FOSB, FOXP1, FPR1, FPR3, FRMD4B, FRY, FRYL, FRZB, FSCN1, FSTL1, FTH1, FTL, FUCA1, FUOM, FUS, FXYD1, FXYD3, FXYD5, FYB1, FYN, FZD4, G0S2, G3BP1, G3BP2, GAA, GABARAP, GABARAPL2, GADD45B, GADD45GIP1, GALNT18, GAPDH, GARRE1, GAS6, GASK1B, GATA3, GBP1, GBP4, GCA, GCC2, GCSH, GDI2, GEM, GFOD1, GFOD2, GFUS, GGCT, GGT5, GHITM, GIMAP4, GIMAP6, GIMAP7, GINM1, GJA1, GJA4, GK, GLA, GLG1, GLIPR1, GLO1, GLRX, GLT8D2, GLUD1, GLUL, GM2A, GMFG, GNA13, GNA15, GNAI2, GNAQ, GNAS, GNB2, GNB4, GNG10, GNG11, GNG12, GNG2, GNG5, GNS, GOLIM4, GPBP1, GPNMB, GPR137B, GPR146, GPR160, GPR183, GPR34, GPRC5A, GPSM3, GPX1, GPX3, GPX4, GRAMD1A, GRB2, GRB7, GRINA, GRN, GSN, GSTK1, GSTM3, GSTO1, GSTP1, GTF2A2, GTF2B, GTF2H5, GUCY1A1, GUCY1B1, GUK1, GYPC, GZMA, GZMM, H1-0, H1-2, H2AC6, H2AJ, H2AX, H2AZ1, H2AZ2, H3-3A, H3-3B, H4C3, HACD3, HADHA, HAPLN3, HAVCR2, HBEGF, HCFC1R1, HCK, HCLS1, HCST, HDAC2, HDAC7, HDLBP, HEBP1, HEBP2, HEG1, HERPUD1, HES1, HES4, HEXA, HEXB, HHEX, HIBADH, HIF1A, HIGD2A, HILPDA, HINT1, HIP1, HIPK3, HLA-A, HLA-B, HLA-C, HLA-DMA, HLA-DMB, HLA-DOA, HLA-DPA1, HLA-DPB1, HLA-DQA1, HLA-DQA2, HLA-DQB1, HLA-DRA, HLA-DRB1, HLA-DRB5, HLA-E, HLA-F, HM13, HMG20B, HMGA1, HMGB1, HMGB2, HMGN1, HMGN2, HMOX1, HNMT, HNRNPA0, HNRNPA1, HNRNPA2B1, HNRNPA3, HNRNPC, HNRNPDL, HNRNPF, HNRNPH1, HNRNPH3, HNRNPK, HNRNPM, HNRNPR, HNRNPU, HOOK2, HOXD8, HOXD9, HP1BP3, HSBP1, HSBP1L1, HSD17B11, HSD17B12, HSP90AA1, HSP90AB1, HSP90B1, HSPA1A, HSPA1B, HSPA5, HSPA6, HSPA8, HSPA9, HSPB1, HSPD1, HSPE1, HSPG2, HSPH1, HTRA1, HVCN1, HYAL2, ICA1, ICAM1, ICAM2, ICAM3, ICOS, ID1, ID2, ID3, IDH1, IDH2, IDI1, IDS, IER2, IER3, IER5, IFI16, IFI27, IFI27L2, IFI30, IFI44L, IFI6, IFITM1, IFITM2, IFITM3, IFNAR2, IFNGR1, IFNGR2, IFRD1, IFT22, IGF1, IGF2, IGFBP3, IGFBP4, IGFBP5, IGFBP6, IGFBP7, IGLL5, IGSF6, IL13RA1, IL18, IL1B, IL1R1, IL1RN, IL2RG, IL32, IL33, IL3RA, IL4I1, IL6, IL6ST, IL7R, ILF2, ILF3, ILK, IMPDH2, INAFM1, INPP1, INSIG1, INSR, IPO11, IQGAP1, IRF6, IRF7, IRF8, IRX3, ISG15, ISG20, ISLR, ISYNA1, ITGA1, ITGA5, ITGA6, ITGAM, ITGAV, ITGAX, ITGB1, ITGB2, ITGB4, ITK, ITM2A, ITM2B, ITM2C, ITPR2, ITPRID2, ITPRIP, ITSN2, IVNS1ABP, JAG1, JAK1, JAM2, JCAD, JCHAIN, JMJD1C, JPT1, JSRP1, JTB, JUN, JUNB, JUND, JUP, KANK2, KANK3, KBTBD2, KCNMA1, KCTD12, KDELR1, KDELR2, KDM5B, KDM6B, KDR, KHDRBS1, KIF5B, KLF10, KLF2, KLF4, KLF6, KLF7, KLF9, KLRB1, KMT2E, KRT10, KRT15, KRT18, KRT19, KRT7, KRT8, KRTCAP3, KTN1, KYNU, LACTB, LAGE3, LAIR1, LAMA4, LAMA5, LAMB1, LAMB2, LAMC1, LAMP1, LAMTOR1, LAMTOR2, LAMTOR4, LAMTOR5, LAP3, LAPTM4A, LAPTM4B, LAPTM5, LAT, LAT2, LBH, LCK, LCP1, LCP2, LDAF1, LDB2, LDHA, LDHB, LEPROT, LEPROTL1, LGALS1, LGALS2, LGALS3, LGALS3BP, LGALS9, LGMN, LHFPL2, LHFPL6, LIFR, LILRB1, LILRB2, LILRB3, LILRB4, LIMA1, LIMCH1, LIMD2, LIMS1, LIMS2, LIPA, LITAF, LMAN1, LMCD1, LMNA, LMO2, LMO4, LMOD1, LOC102723407, LPAR6, LPCAT2, LPCAT4, LPP, LRMDA, LRP1, LRRC25, LRRC26, LRRFIP1, LSM14A, LSM2, LSM3, LSM4, LSM5, LSM7, LSM8, LSP1, LSR, LST1, LTA4H, LTAP1, LTB, LTBP3, LTBR, LTF, LUC7L3, LUM, LUZP1, LY6E, LY86, LY9, LY96, LYN, LYPD3, LYPLA1, LYZ, M6PR, MACROH2A1, MAF, MAFB, MAFF, MAGED2, MAGI1, MAGOH, MAL2, MALL, MAN2B1, MANBA, MANF, MAP1A, MAP1B, MAP1LC3A, MAP1LC3B, MAP3K11, MAP3K13, MAP3K8, MAP4, MAP7, MAPK3, MAPT, MARCKS, MARCKSL1, MAST4, MAT2A, MBNL1, MBOAT2, MCAM, MCL1, MCOLN1, MCRIP2, MCTP1, MDH1, MDH2, MDK, ME2, MEA1, MEAF6, MECOM, MEF2A, MEF2C, MEI1, MEOX2, MET, METRNL, METTL26, METTL9, MFAP2, MFAP4, MFGE8, MFSD1, MGAT1, MGLL, MGP, MGST1, MGST2, MGST3, MICOS10, MIDN, MIEN1, MIF, MLF1, MLF2, MLPH, MMP11, MMP14, MMP19, MMP2, MMRN2, MNDA, MOB1A, MOB2, MORF4L1, MORF4L2, MORN2, MPC2, MPEG1, MPP1, MRC1, MRC2, MRFAP1, MRPL13, MRPL14, MRPL17, MRPL18, MRPL20, MRPL24, MRPL3, MRPL33, MRPL36, MRPL41, MRPL51, MRPL55, MRPL57, MRPS12, MRPS15, MRPS16, MRPS21, MRPS26, MRPS30, MRPS33, MRPS34, MRPS35, MRPS6, MRTFB, MS4A1, MS4A4A, MS4A6A, MS4A7, MSN, MSR1, MSRB3, MT-ATP6, MT-ATP8, MT-CO1, MT-CO3, MT-CYB, MT-ND1, MT-ND2, MT-ND3, MT-ND4, MT-ND6, MT1E, MT1M, MT1X, MT2A, MTA1, MTCH1, MTCH2, MTHFD2, MTPN, MTUS1, MUC1, MUCL1, MX1, MXD1, MXRA5, MXRA8, MYADM, MYC, MYCBP2, MYCT1, MYDGF, MYH9, MYL12A, MYL12B, MYL6, MYL9, MYLK, MYO1B, MYO1C, MYO1E, MYO1F, MYO6, MYO9B, MZB1, MZT2B, N4BP2L2, NAA20, NAA38, NAAA, NABP1, NACA, NAGA, NAGK, NAIP, NAMPT, NAP1L1, NASP, NAXE, NBDY, NBEAL1, NBL1, NCF1, NCF2, NCF4, NCKAP1, NCKAP1L, NCOA4, NCOA7, NCOR1, NCOR2, NDFIP1, NDN, NDRG1, NDRG2, NDUFA12, NDUFA13, NDUFA3, NDUFA5, NDUFA8, NDUFAB1, NDUFAF8, NDUFB1, NDUFB10, NDUFB11, NDUFB2, NDUFB4, NDUFB5, NDUFB7, NDUFB9, NDUFC1, NDUFC2, NDUFS5, NDUFS6, NDUFS8, NECTIN2, NECTIN4, NEDD8, NEDD9, NENF, NES, NET1, NEU1, NFE2L2, NFIA, NFIB, NFIC, NFKBIA, NFKBID, NFKBIZ, NHERF1, NHERF2, NHP2, NIBAN3, NICOL1, NID1, NINJ1, NIPSNAP2, NIT2, NKG7, NKTR, NLRP3, NME1, NME2, NME3, NME4, NNMT, NONO, NOP10, NOP53, NOP58, NOSIP, NOSTRIN, NOTCH1, NOTCH3, NOTCH4, NPC2, NPDC1, NPL, NPM1, NQO1, NR1H3, NR2F2, NR3C1, NR4A1, NR4A2, NR4A3, NREP, NRN1, NRP1, NRP2, NSA2, NSD3, NSMCE4A, NUAK1, NUCB1, NUCB2, NUCKS1, NUCLEOLIN, NUDC, NUDT14, NUDT4, NUDT8, NUPR1, NUTF2, OAT, OAZ1, OAZ2, OCIAD2, OFD1, OGFRL1, OLA1, OLFM1, OLFML2B, OLFML3, OLR1, OPTN, ORAI2, OSBPL8, OSM, OSTC, OSTF1, OTULINL, OXNAD1, P2RY6, P4HB, PA2G4, PABPC1, PAFAH1B3, PAIP1, PAIP2, PAK1, PAK2, PALLD, PALMD, PAM, PAPOLA, PARK7, PARP1, PARP14, PARVA, PARVB, PAXX, PBX1, PCBD1, PCBP1, PCBP2, PCDH17, PCGF2, PCNP, PCOLCE, PDAP1, PDCD4, PDCD5, PDCD6, PDE4B, PDE4DIP, PDGFRB, PDGFRL, PDIA3, PDIA6, PDK1, PDK4, PDLIM1, PDLIM2, PDLIM3, PDLIM5, PDLIM7, PDZK1IP1, PEA15, PEBP1, PECAM1, PERP, PFDN2, PFDN5, PFN1, PFN2, PGAM1, PGD, PGF, PGK1, PGLS, PGRMC1, PHACTR1, PHACTR2, PHB1, PHB2, PHLDA1, PHLDA2, PHLDB1, PHPT1, PICALM, PIK3AP1, PIK3C2A, PIK3IP1, PIK3R1, PIK3R3, PILRA, PIM2, PIM3, PIP, PKIB, PKIG, PKM, PKP4, PLA2G7, PLAAT3, PLAAT4, PLAC8, PLAC9, PLAU, PLAUR, PLBD1, PLD3, PLEC, PLEK, PLEKHA1, PLEKHG1, PLEKHO1, PLEKHO2, PLIN2, PLK2, PLP2, PLPP1, PLPP2, PLPP3, PLPP5, PLS3, PLSCR1, PLTP, PLVAP, PLXDC1, PLXDC2, PLXND1, PMAIP1, PMEPA1, PMP22, PMVK, PNISR, PNN, PNOC, PNP, PNRC1, PNRC2, PODN, PODXL, POLD2, POLD4, POLE4, POLR1D, POLR2E, POLR2F, POLR2G, POLR2H, POLR2I, POLR2J, POLR2K, POLR2L, POMP, PON2, POP7, POSTN, POU2AF1, POU2F2, PPA1, PPDPF, PPFIBP1, PPIA, PPIB, PPIC, PPIF, PPIG, PPM1G, PPM1K, PPP1CA, PPP1CB, PPP1R12A, PPP1R14A, PPP1R15A, PPP1R18, PPP1R2, PPP2R1A, PPP2R5C, PPP3CA, PPP4C, PPT1, PRCP, PRDM1, PRDX1, PRDX2, PRDX3, PRDX4, PRDX5, PRDX6, PRELID1, PREX2, PRKAR1A, PRKCH, PRLR, PRMT1, PRMT2, PRNP, PROCR, PRPF38B, PRPF40A, PRR13, PRRC2C, PRRX1, PRSS23, PRSS8, PRXL2A, PSAP, PSMA3, PSMA4, PSMA5, PSMA7, PSMB1, PSMB10, PSMB2, PSMB3, PSMB5, PSMB8, PSMB9, PSMC5, PSMD4, PSMD8, PSME1, PSME2, PSMG2, PTAFR, PTBP1, PTGER4, PTGES3, PTK2, PTMA, PTMS, PTN, PTP4A1, PTP4A3, PTPN1, PTPN12, PTPN22, PTPN6, PTPRB, PTPRC, PTPRE, PTPRF, PTPRK, PTPRM, PTTG1IP, PXN, PYCARD, PYCR1, PYURF, QKI, RAB11A, RAB13, RAB1B, RAB20, RAB25, RAB2A, RAB30, RAB31, RAB32, RAB34, RAB4A, RAB7A, RABAC1, RAC1, RAC2, RAC3, RACK1, RAD21, RAI14, RALB, RALGAPA1, RALGAPA2, RALGPS2, RAMP2, RAMP3, RAN, RANBP1, RAP1A, RAP1B, RAP2B, RAPGEF3, RAPGEF5, RARRES2, RASA4, RASAL2, RASD1, RASGEF1B, RASIP1, RASSF4, RB1, RBCK1, RBKS, RBM25, RBM3, RBM39, RBM47, RBM8A, RBMS3, RBMX, RBP7, RBPJ, RBPMS, RBX1, RCAN1, RCN1, RCN2, RCN3, RCSD1, RDX, REEP6, REL, RERG, RESF1, REXO2, RGCC, RGL1, RGL2, RGS1, RGS10, RGS16, RGS19, RGS2, RGS3, RGS5, RHEB, RHEX, RHOA, RHOB, RHOBTB3, RHOC, RHOD, RHOF, RHOG, RHOH, RHOJ, RHOV, RILPL2, RIPK2, RIPOR1, RIPOR2, RNASE1, RNASE6, RNASET2, RND1, RND3, RNF114, RNF13, RNF130, RNF144B, RNF149, RNF19A, RNF213, RNF7, RNH1, RNPS1, ROBO4, ROCK1, ROMO1, RORA, RPL10, RPL10A, RPL11, RPL12, RPL13, RPL13A, RPL14, RPL15, RPL17, RPL18, RPL18A, RPL19, RPL21, RPL22, RPL22L1, RPL23, RPL23A, RPL24, RPL26, RPL27, RPL27A, RPL28, RPL29, RPL3, RPL30, RPL31, RPL32, RPL34, RPL35, RPL35A, RPL36, RPL36A, RPL36AL, RPL37, RPL37A, RPL38, RPL39, RPL4, RPL41, RPL5, RPL6, RPL7, RPL7A, RPL8, RPL9, RPLP0, RPLP1, RPLP2, RPS10, RPS11, RPS12, RPS13, RPS14, RPS15, RPS15A, RPS16, RPS17, RPS18, RPS19, RPS2, RPS20, RPS21, RPS23, RPS24, RPS25, RPS26, RPS27, RPS27A, RPS27L, RPS28, RPS29, RPS3, RPS3A, RPS4X, RPS5, RPS6, RPS6KA2, RPS7, RPS8, RPS9, RPSA, RRBP1, RSF1, RSL1D1, RSL24D1, RSRC2, RSRP1, RSU1, RTF2, RTL8A, RTL8C, RTN3, RTN4, RTRAF, RUNX1T1, S100A1, S100A10, S100A11, S100A13, S100A14, S100A16, S100A4, S100A6, S100A8, S100A9, S100P, S1PR1, SAMHD1, SAMSN1, SAP18, SARAF, SASH1, SAT1, SBDS, SCAF11, SCARB1, SCARB2, SCARF1, SCCPDH, SCD, SCGB1D2, SCGB2A2, SCIMP, SCOC, SCP2, SCPEP1, SDC1, SDC2, SDC3, SDC4, SDCBP, SDF2L1, SDHC, SDS, SEC11A, SEC11C, SEC14L1, SEC31A, SEC61B, SEC61G, SEC62, SEL1L, SELE, SELENBP1, SELENOH, SELENOK, SELENOM, SELENON, SELENOP, SELENOS, SELENOW, SELL, SELP, SERBP1, SERF2, SERINC1, SERINC2, SERINC3, SERP1, SERPINA1, SERPINB1, SERPINB6, SERPINE2, SERPINF1, SERPING1, SERPINH1, SERTAD1, SET, SF1, SF3B1, SF3B2, SF3B5, SF3B6, SFN, SFPQ, SFRP2, SGCE, SGK1, SH2B3, SH2D2A, SH2D3C, SH3BGRL, SH3BGRL3, SH3BP5, SH3KBP1, SH3YL1, SHC1, SHISA5, SIGIRR, SIGLEC1, SIRPA, SIVA1, SKAP1, SKAP2, SKP1, SLA, SLAMF7, SLAMF8, SLC11A1, SLC15A3, SLC16A3, SLC1A3, SLC25A3, SLC25A39, SLC25A5, SLC29A1, SLC2A3, SLC31A2, SLC38A1, SLC38A2, SLC39A1, SLC39A4, SLC39A6, SLC40A1, SLC43A2, SLC44A2, SLC50A1, SLC7A7, SLC8A1, SLCO2A1, SLCO2B1, SLIRP, SLIT3, SLPI, SLTM, SMAD1, SMAGP, SMCHD1, SMCO4, SMIM14, SMIM22, SMIM26, SMIM3, SMOC2, SMPDL3A, SMS, SNAI1, SNCG, SNRNP25, SNRPB, SNRPB2, SNRPD1, SNRPD2, SNRPD3, SNRPE, SNRPF, SNRPG, SNTB2, SNU13, SNX10, SNX2, SNX3, SNX6, SOCS1, SOCS2, SOCS3, SOD1, SOD2, SOD3, SON, SORBS3, SOX17, SOX18, SOX4, SOX9, SP100, SP140, SPAG4, SPARC, SPARCL1, SPATS2, SPATS2L, SPCS1, SPCS2, SPCS3, SPDEF, SPG21, SPHK1, SPI1, SPINT1, SPINT2, SPNS2, SPOCK2, SPON2, SPP1, SPRED1, SPRY1, SPSB3, SPTAN1, SPTBN1, SPTLC2, SPTSSA, SQLE, SRGN, SRI, SRP14, SRP9, SRPX, SRRM1, SRSF10, SRSF11, SRSF2, SRSF3, SRSF5, SRSF7, SSB, SSBP1, SSPN, SSR2, SSR3, SSR4, ST13, ST6GALNAC4, STAB1, STAP2, STARD10, STAT1, STAT3, STAT4, STC1, STING1, STK17A, STK17B, STK4, STMN1, STMP1, STOM, STRAP, STUB1, STX11, STX7, STXBP2, SUB1, SULF2, SUMO1, SUMO2, SUMO3, SUN1, SUPT4H1, SVIL, SWAP70, SYAP1, SYF2, SYK, SYNE2, SYNGR2, SYNPO, SYNPO2, SYPL1, SYTL3, TACC1, TACSTD2, TAF1D, TAF7, TAGAP, TAGLN, TAGLN2, TALDO1, TANK, TAP1, TAX1BP1, TBC1D10C, TBC1D9, TBCA, TBCB, TBXAS1, TCEA3, TCEAL3, TCEAL4, TCEAL8, TCEAL9, TCF4, TCF7L2, TCIM, TCL1A, TCN2, TCP1, TECR, TEK, TENT5A, TENT5C, TERF2IP, TFAP2A, TFEC, TFF3, TFG, TFPI, TFRC, TGFB1, TGFB1I1, TGFBI, TGFBR2, TGFBR3, TGIF1, TGM2, TGOLN2, THBD, THBS1, THBS2, THEMIS2, THRAP3, THSD7A, THY1, TIE1, TIGIT, TIMM13, TIMP1, TIMP2, TIMP3, TINAGL1, TJP1, TKT, TLE5, TLN1, TM4SF1, TM4SF18, TM6SF1, TM7SF2, TMA7, TMC4, TMC5, TMCO1, TMED2, TMED3, TMEM106C, TMEM109, TMEM123, TMEM134, TMEM141, TMEM147, TMEM14A, TMEM14B, TMEM14C, TMEM176A, TMEM176B, TMEM204, TMEM205, TMEM219, TMEM243, TMEM255B, TMEM273, TMEM50A, TMEM59, TMEM88, TMEM9, TMEM98, TMOD3, TMSB10, TMSB4X, TNFAIP1, TNFAIP2, TNFAIP3, TNFAIP6, TNFAIP8, TNFRSF10D, TNFRSF12A, TNFRSF17, TNFRSF1A, TNFRSF1B, TNFSF10, TNFSF13, TNFSF13B, TNS1, TNS2, TOB1, TOM1L1, TOMM20, TOMM22, TOMM40, TOMM7, TOR3A, TPBG, TPD52, TPD52L1, TPI1, TPM1, TPM2, TPM3, TPM4, TPP1, TPR, TPT1, TRA2B, TRAF3IP3, TRAF4, TRAP1, TRAPPC1, TREM2, TRIB1, TRIM22, TRIM38, TRIOBP, TRIP6, TRIR, TRMT112, TRPS1, TSC22D1, TSC22D3, TSEN34, TSHZ2, TSPAN13, TSPAN15, TSPAN3, TSPAN4, TSPAN6, TSPAN7, TSPAN9, TSPO, TSPYL2, TSTD1, TTC39A, TTYH3, TUBA1A, TUBA1B, TUBA1C, TUBA4A, TUBB, TUBB4B, TUBB6, TUFM, TUSC3, TXN, TXNDC11, TXNDC15, TXNDC17, TXNIP, TXNL1, TYMP, TYROBP, UACA, UAP1, UBA2, UBA52, UBB, UBC, UBE2A, UBE2B, UBE2D1, UBE2D2, UBE2D3, UBE2I, UBE2J1, UBE2L3, UBE2L6, UBE2N, UBL5, UBXN1, UCP2, UFC1, UGCG, UGDH, UGP2, UNC93B1, UPP1, UQCC2, UQCC3, UQCR10, UQCR11, UQCRB, UQCRC2, UQCRH, UQCRQ, USP15, UTRN, UVRAG, UXT, VAMP3, VAMP5, VAMP8, VAPA, VASN, VASP, VAT1, VCAN, VCL, VDAC1, VDAC2, VEGFA, VGLL4, VIM, VKORC1, VMO1, VMP1, VPREB3, VPS28, VPS29, VSIG4, VSIR, VWA1, VWF, WARS1, WASF2, WASL, WDR1, WDR83OS, WFDC2, WIPF1, WSB1, WTAP, WWTR1, XBP1, XRCC5, XRCC6, XRN2, YBX1, YBX3, YES1, YIF1A, YME1L1, YPEL2, YPEL5, YWHAB, YWHAE, YWHAH, YWHAQ, YWHAZ, ZBP1, ZBTB20, ZC3HAV1, ZEB1, ZEB2, ZFAND5, ZFP36, ZFP36L1, ZFP36L2, ZFYVE21, ZG16B, ZKSCAN1, ZNF207, ZNF331, ZNF385A, ZNF385D, ZNF593, ZYX
